Paper: PMC11852220
Gene lists read by software from the paper's tables and supplementary files (Rummagene). Names were converted to human gene symbols, whatever the organism studied; row order is not kept.

Column: bioengineering-12-00126.nxml-Table_1-Characteristics
Genes (5): LMNB2, LATS1, OGFR, TEF, EIF2AK3
